Paper: PMC4636393
Source: Rummagene, which extracts columns of genes from supplementary tables. Genes are given as human symbols even where the study used another organism, and not in the table's order.

Column: pone.0141876.s002.docx-0-Human_Access_ID
Caption: normal healthy control subjects. These protein profiles are all recorded in Table 2 and **S1**  A list of proteins with decreased expression in urine, uniquely associated with certain stages of breast cancer (DCIS, IBC and MBC).(DOCX)  Click here for additional data file
Genes (8): VASN, CHGB, PVR, DSG1, KNG1, VMO1, DCD, KLK1
